Paper: PMC12666667
Gene lists read by software from the paper's tables and supplementary files (Rummagene). Names were converted to human gene symbols, whatever the organism studied; row order is not kept.

Column: 841FigS1-2-TabS1-2.docx-0-name
Genes (10): TNF, EGFR, HSP90AB1, HSP90AA1, PIK3R1, SRC, ESR1, PIK3CA, JUN, GRB2

Column: 841FigS1-2-TabS1-2.docx-0-name_1
Genes (10): TLR4, JAK2, MAPK1, PIK3CB, EP300, NFKB1, MAPK3, CASP3, HIF1A, MMP9
